Gene lists read by software from the paper's tables and supplementary files (Rummagene). Names were converted to human gene symbols, whatever the organism studied; row order is not kept.

Genes (7): ANKRD23, OTUD7B, CDV3, SYNPO2, USP7, BRD4, EIF3A
Column: aging-12-102653-s002..xlsx-M17-Unnamed_1
Caption: of hub genes and predicted transcriptional regulators for each pertinent module are given in **Supplementary Table 4**

Genes (18): ZNF512B, FOXJ2, BRD3, UBTF, DGCR2, BRF1, TSC22D4, PRR12, RPRD2, CCDC97, WDR24, LRRC14B, TAB1, USP19, UBN1, PCIF1, ARHGEF10L, FZR1
Column: aging-12-102653-s002..xlsx-M19-Unnamed_1
Caption: of hub genes and predicted transcriptional regulators for each pertinent module are given in **Supplementary Table 4**

Genes (40): PLS3, TBC1D9, ARHGAP31, ELK3, AFDN, ITGA1, OAS3, FZD6, LRRC8C, PODXL, DPYSL2, CYYR1, FLI1, CAV2, DOCK9, TMOD3, SHROOM4, MYCT1, TCF4, SPARCL1, PTBP3, SLFN11, GNG11, GIMAP4, CAV1, MYO1B, SHE, IRAK3, ITM2A, PTPRB, XAF1, RASGRF2, MECOM, GIMAP8, DIPK2B, EMCN, EPB41L2, ARHGAP29, GIMAP6, LGALS3
Column: aging-12-102653-s002..xlsx-M20-Unnamed_1
Caption: of hub genes and predicted transcriptional regulators for each pertinent module are given in **Supplementary Table 4**

Genes (10): ARRDC2, CTDSP2, DDIT4, LDB1, ZMYM3, SIX1, ZC3H6, TOB2, H6PD, MACO1
Column: aging-12-102653-s002..xlsx-M21-Unnamed_1
Caption: of hub genes and predicted transcriptional regulators for each pertinent module are given in **Supplementary Table 4**

Genes (24): ASAP2, EML4, POGLUT1, RBPMS, IQGAP1, CBL, ACTN4, CALD1, JAG1, ITPR3, TRAM2, SYT11, TRAF5, SAT1, NDRG1, STEAP4, CLIC4, SPRED1, EBF2, IFITM2, TPM4, SULF2, AHR, FRMD4A
Column: aging-12-102653-s002..xlsx-M22-Unnamed_1
Caption: of hub genes and predicted transcriptional regulators for each pertinent module are given in **Supplementary Table 4**

Genes (13): VIM, SCARA3, THBS2, FBN1, DNM1, FSTL1, MMP2, SULF1, EFEMP1, COL14A1, AHNAK2, NT5E, EMILIN2
Column: aging-12-102653-s002..xlsx-M27-Unnamed_1
Caption: of hub genes and predicted transcriptional regulators for each pertinent module are given in **Supplementary Table 4**

Genes (11): ACOT2, ACADS, VWA8, ECH1, DGLUCY, CRAT, ACADVL, SDHA, RCC1L, MFN2, DHTKD1
Column: aging-12-102653-s002..xlsx-M29-Unnamed_1
Caption: of hub genes and predicted transcriptional regulators for each pertinent module are given in **Supplementary Table 4**

Genes (15): PCBP4, MAF1, COX10, ATP5F1D, CUEDC2, ESRRA, ECSIT, MDH2, ECI1, MRPL2, FASTK, IDH2, PRDX2, NECAB3, GRHPR
Column: aging-12-102653-s002..xlsx-M30-Unnamed_1
Caption: of hub genes and predicted transcriptional regulators for each pertinent module are given in **Supplementary Table 4**

Genes (11): MYH6, TNNI1, ATP2A2, MYH7, TPM3, TNNC1, TNNT1, MYL2, IL17D, MYL3, GPT2
Column: aging-12-102653-s002..xlsx-M36-Unnamed_1
Caption: of hub genes and predicted transcriptional regulators for each pertinent module are given in **Supplementary Table 4**

Genes (30): RPS24, RPS13, RPL24, RPS20, RPS21, RPL39, RPL27, RPL14, RPL38, RPL23, RPL23A, RPL31, RPL34, RPL32, RPS15A, RPL30, RPS17, RPL41, RPS27A, RPS3A, RPL35, RPL37A, RPS23, RPL26, RPS29, RPS7, RPL37, RPS25, RPL7, RPL35A
Column: aging-12-102653-s002..xlsx-M40-Unnamed_1
Caption: of hub genes and predicted transcriptional regulators for each pertinent module are given in **Supplementary Table 4**

Genes (37): PELP1, NFIX, SCAF1, DCTN1, SUPT6H, NOP9, PRRC2A, WBP11, INTS1, KDM4B, ADD1, CELSR2, MLLT6, PPP6R1, ZC3H18, EIF4G1, CHERP, RYR1, PHRF1, NFIC, GCN1, MAP4, ABCF1, DDB1, PRPF8, SNRNP200, CCAR2, PPP1R12B, LARP1, HUWE1, USP22, PLEC, GIGYF2, AP3D1, UPF1, MAP1S, SYNPO2L
Column: aging-12-102653-s002..xlsx-M41-Unnamed_1
Caption: of hub genes and predicted transcriptional regulators for each pertinent module are given in **Supplementary Table 4**

Genes (8): NFAT5, NPIPB5, NPIPB3, SRSF6, SFPQ, UBE2J1, NPIPB4, DDX5
Column: aging-12-102653-s002..xlsx-M42-Unnamed_1
Caption: of hub genes and predicted transcriptional regulators for each pertinent module are given in **Supplementary Table 4**

Genes (13): VCAN, COL6A1, MMP14, COL5A1, ADAMTS2, ECM1, COL1A2, FKBP10, PCOLCE, STAB1, COL1A1, SIGLEC1, THY1
Column: aging-12-102653-s002..xlsx-M43-Unnamed_1
Caption: of hub genes and predicted transcriptional regulators for each pertinent module are given in **Supplementary Table 4**

Genes (10): RPS5, RPS2, RPL13A, RPL7A, RPL10A, RPL19, RPL18, RPSA2, RPL10, RPL18A
Column: aging-12-102653-s002..xlsx-M44-Unnamed_1
Caption: of hub genes and predicted transcriptional regulators for each pertinent module are given in **Supplementary Table 4**

Genes (9): EHD4, BMP1, IGFBP7, EML3, SPARC, LAMA4, MYD88, ANKRD13D, HDAC7
Column: aging-12-102653-s002..xlsx-M45-Unnamed_1
Caption: of hub genes and predicted transcriptional regulators for each pertinent module are given in **Supplementary Table 4**

Genes (9): PARVA, TGFBR2, ATL3, RAB31, SRPX2, ANXA1, ATP8B2, CNN3, STAT6
Column: aging-12-102653-s002..xlsx-M48-Unnamed_1
Caption: of hub genes and predicted transcriptional regulators for each pertinent module are given in **Supplementary Table 4**

Genes (15): NCOR1, TLN1, KDM2A, HERC2, ZZEF1, GBF1, PTPN23, KMT2D, PKD1, ANKRD11, SEC16A, HCFC1, PRKDC, SEC24C, UBR4
Column: aging-12-102653-s002..xlsx-M50-Unnamed_1
Caption: of hub genes and predicted transcriptional regulators for each pertinent module are given in **Supplementary Table 4**

Genes (75): SGMS2, LIMS1, PVR, LRRC8B, LONRF3, SUSD6, RASSF8, CYLD, AZIN1, KBTBD8, HSPA1B, MAFF, NUDT4, TGFB2, SIK1, ENAH, XIRP1, PPP2CB, ZNF774, PPP1R27, PTPN1, DDX21, NT5DC3, ABHD2, FNIP2, ZBTB43, DOT1L, CSNK1A1, SRPK2, KLHL40, EEIG1, SDC4, LIMS3, USP28, RBM12, THBD, CPEB4, GNA13, CSRNP1, MYC, AMD1, EIF4G2, PCGF5, BLOC1S6, WDR3, STK17A, ABCE1, PRDM2, CCN1, ERO1A, TP53BP2, TSC22D2, SOCS6, HSPB8, HBEGF, LOC102724428, ASB5, RNF149, AEN, DNAJB4, IFRD1, SMC5, EIF4E, GABARAPL1, CEMIP2, PNPLA8, UBR7, HSPA1A, GPSM2, ARL8B, RNF115, IL6R, PPRC1, WDR43, NUDT4B
Column: aging-12-102653-s002..xlsx-M52-Unnamed_1
Caption: of hub genes and predicted transcriptional regulators for each pertinent module are given in **Supplementary Table 4**

Genes (10): FOXP1, PHLDB2, COBLL1, CERS5, LIMA1, NBPF8, NBPF15, NEK3, LAMA5, RIPK1
Column: aging-12-102653-s002..xlsx-M54-Unnamed_1
Caption: of hub genes and predicted transcriptional regulators for each pertinent module are given in **Supplementary Table 4**

Genes (30): NDUFB1, TPRKB, UQCR11, NDUFB3, NDUFA12, SLIRP, MRPL33, NDUFB6, ATP5MK, NDUFS5, ATP5MG, ATP5PD, COX5B, NDUFA1, COX6C, ATP5ME, NDUFA2, COXFA4, UQCRB, MRPS33, ATP5MJ, UQCRH, UQCRHL, COX7A2, ATP5PF, NDUFA6, NDUFA13, NDUFB4, COX7B, COX7C
Column: aging-12-102653-s002..xlsx-M55-Unnamed_1
Caption: of hub genes and predicted transcriptional regulators for each pertinent module are given in **Supplementary Table 4**

Paper: PMC6977671 (part 10 of 10)
